Paper: PMC7206110
Gene lists read by software from the paper's tables and supplementary files (Rummagene). Names were converted to human gene symbols, whatever the organism studied; row order is not kept.

Column: 41419_2020_2513_MOESM11_ESM.docx-0-Supplementary_Table_S2_Primers_for_qPCR_analysis_of_5_keratin_genes_and_internal_control_gene; 41419_2020_2513_MOESM11_ESM.docx-0-Supplementary_Table_S2_Primers_for_qPCR_analysis_of_5_keratin_genes_and_internal_control_gene_1
Caption: (Vazyme) as recommended by the manufacturer. The primers used were listed in Supplementary Tables **S2**  Supplementary Table S2
Genes (5): KRT13 KRT14 KRT19 KRT5 KRT80

Column: 41419_2020_2513_MOESM12_ESM.docx-0-Supplementary_Table_S3_Primers_for_qPCR_analysis_of_9_retinoic_acid_signaling_genes_and_internal_control_gene
Caption: Supplementary Table S3
Genes (10): ACTB CRABP1 CRABP2 RARA RARB RARG RXRA RXRB RXRG STRA6

Column: 41419_2020_2513_MOESM13_ESM.docx-0-Supplementary_Table_S4_Primers_for_qPCR_analysis_of_10_retinoic_acid_metabolism_genes_and_internal_control_gene
Caption: (Vazyme) as recommended by the manufacturer. The primers used were listed in Supplementary Tables S2–**4**  Supplementary Table S4
Genes (10): ACTB CYP26A1 CYP26B1 CYP26C1 LRAT UGT1A1 UGT1A6 UGT1A9 UGT2B7 UGT8
